Paper: PMC6389660 (part 2 of 3)
Source: Rummagene, which extracts columns of genes from supplementary tables. Genes are given as human symbols even where the study used another organism, and not in the table's order.

Column: Data_Sheet_2.xlsx-NwCRC_Nw-Unnamed_1; Data_Sheet_2.xlsx-NwCRC_Nw-Unnamed_8
Caption: information such as genomic position, strand and transcript type when available, are shown in **Supplemental Data 2**  Click here for additional data file
Genes (495): NAP1L3, NEK9, PEAR1, ELOC, FOXN3, FCGR2B, ABCA5, CA3, FUOM, ZNF345, NRM, N4BP2L2, PI4KA, DUSP3, PCYT2, NOMO3, HSPA2, PCGF1, SMOC2, ABCA2, CD53, FAM13C, PPP1R26, CFI, LRIG1, VEZT, SLFN11, EXOC3, RBBP6, TANGO2, TMEM8B, POP5, CLDN15, ADGRD1, TM2D3, GNB2, MS4A6A, ATP2B4, CTNNBL1, SMARCD3, KHNYN, ARHGEF18, SYN1, ELP6, MAZ, AK3, NKIRAS1, TTN, ABHD5, ACP1, OGFOD1, EFCAB6, ATP5F1A, KIF1B, ANAPC16, TALDO1, SAT1, SERPINA3, SANBR, CTPS2, OLFML2B, PRKAG2, TGFB1I1, SLC12A4, P3H1, SDR39U1, PHYKPL, LSAMP, LAT2, FAM47E, CCL20, NEURL4, HNRNPH3, ALDH1A2, WEE1, PRG4, SPRED1, TFPI, BRD1, FUBP1, ZBTB2, FAM120AOS, ENTPD4, RRAGB, TLE3, CGRRF1, WASF1, NRF1, CCND3, SNX16, PDCL3, EPHB6, RBM26, FAM47E-STBD1, TMEM59, GPBP1L1, SH3YL1, TM9SF1, TOMM40L, RPS18, FYN, PARD3B, RIN3, NUTM2A, SH3GLB1, ENOX2, TEF, MRRF, TAOK1, USP45, EPB41L1, MMS19, APRT, NXT2, ZNF668, CCDC69, TPT1, STAT1, ZNF559, DMAC2L, TCHH, ANGPT1, STARD13, CHMP3, MRPL43, PGS1, NACA, UPRT, RNF40, RFTN1, ADAM15, DOK3, ALDH3A2, USP34, CWF19L2, CAST, LRRN3, ANKMY2, MPV17, BMP3, PFAS, MPI, MUC16, ALDH7A1, MRPS30, ETFA, FTSJ1, KAT6B, SLC35H1, P4HB, RALY, VAMP8, RBBP8, RLIG1, AP5S1, MIA2, TSPAN5, U2AF1L4, BEX4, IPO4, AIF1L, NFKBIZ, FAM193B, CREB1, INTS6, NHLRC3, CHCHD6, LRPPRC, MLST8, ENY2, TMEM234, RPS16, ATP8B4, CHD8, RNASE1, REC8, CLDN12, WNK1, TMEM129, ADIPOR2, DPH1, RBMS3, IGSF8, LETMD1, HLA-B, DHRSX, RASA4B, ZKSCAN1, SORBS3, SMAD6, ZNF251, KDM8, GLT8D2, GBP2, CEP120, SPX, NDUFV1, ZNF525, ZNF664, TRMT9B, ELP5, CCR7, KDM4B, NFATC4, PLEKHM1, CYBRD1, POLR1D, RNFT1, BIRC6, ACTN1, GCNT1, HSD17B4, AFMID, PPP6R2, CLN3, PLEKHA4, CNN2, PSMG1, CYRIB, BICRAL, MERTK, CYTH4, KLF4, AMIGO1, MDC1, PRIMPOL, SLC25A16, POLD1, HGS, AUP1, LGALS9, DCAF6, KIAA1217, AIDA, ABL1, DCAF8, PHF20L1, ADGRL1, PGM1, ABL2, SRA1, MYL12A, RIPK3, NOP56, TAMALIN, TMEM204, L3MBTL2, HTRA2, FZD6, ARL16, ZNF226, NR1H3, LGMN, CTH, PIGA, STK25, GNL3, SLC39A7, LOC102724594, LY75, ECM2, RAPGEF4, CITED2, TMEM214, PHF11, GOLGA2, TBC1D10A, TFAP2C, SNCAIP, FCHO1, HAUS5, SLC4A2, IAH1, RUSF1, DOC2B, TUSC3, AK2, RHOT1, PIP4P1, POMT2, PNPLA8, TRABD, MSH6, SETD6, SFXN4, PARP3, GFUS, PIK3CD, ATP1A4, GSE1, RFNG, INPP5D, TNFSF10, SNX10, OTUD6B, SH3BP5, PEPD, ZNF383, LIAS, PTPRU, ACTG1, PTCD2, TGFB3, ACADVL, HNRNPUL1, NCEH1, ERI1, PPP1R8, RNF123, OAZ2, RSBN1, RTTN, CHD4, CLIP1, CD9, BAZ2A, PSAP, OGN, TBCB, DIO2, ILF3, YWHAZ, TGFBR2, MGAT1, CCR5, LRRN4, OCRL, ECSIT, CARS1, GRK2, DZIP3, PDE7A, SGCE, AFG2A, EIF3G, ABHD6, LARP4, ANKRD46, KRCC1, CYP2S1, MEST, TMEM231, CTSB, RPS6KA1, FAAH, MARCHF7, KDM6A, SEL1L3, CTSV, MSLN, NAALAD2, SLC35E1, LRRN1, DYM, MRTFA, BUD31, LTBP2, ANXA6, ETV2, ARID3B, LAMB2, DDX5, AMPD2, NAPG, RCOR3, KLHL13, AMZ2, NR4A1, CHKB, ECM1, PHLDA3, SEPTIN11, PAM, IQGAP2, CBY1, PCID2, CLPTM1L, ARHGAP30, TYK2, GPR132, LGALSL, NT5C3B, TXNDC11, PLA2G15, ABITRAM, HSPH1, TIMM44, TPSAB1, PREB, PATZ1, ZNF433, MPPE1, CNPY3, DSP, NNT, NCF4, ANXA8, ELF2, DDX42, PDE1A, SLC39A10, DCN, PSMC6, EPC1, NFATC1, PSME3IP1, KLC1, MRPL37, C2, HPGD, CCDC88A, PLD3, ANAPC5, UNC5C, FAAP20, ZNF800, PCK1, TM7SF3, ENTREP1, RNF38, IGSF3, SEC31B, MAGED1, KANSL1, GCFC2, COQ10B, ADH1B, CEP63, PLIN1, MAPRE3, NSMCE2, AP2B1, SLC29A4, ANXA2, CXCR6, ZNF3, ACVR1, GLYR1, BCAP31, TMEM14B, CD2, AAGAB, CPNE1, LDHD, SCUBE2, SPATA2, ADAMTSL4, ARMCX5, FCGR3A, LDAH, PHLDB1, SEPTIN9, SH3D19, PPP1R13L, VPS13D, UTP4, HSPA4, ZMIZ2, TRA2B, DENND4A, KTN1, CLCN7, SNX17, APOBEC3G, CCNG1, NOTCH2NLA, LARP7, PCGF5, MRPL20, NSD2, EPPK1, ISLR, FHL2, WDR81, TMEM63B, THNSL2, NXPE3, CRBN, SH3PXD2B, PSMA1, LMNA, NRDC, BCOR, CPXM1, ATRN, MAN2A2, XAF1, SRSF5, NECAP1, MFGE8, TENT2, RNASEK, VPS53, DMXL1, ZNF334

Column: Data_Sheet_2.xlsx-NwCRC_Nw-Unnamed_9
Caption: information such as genomic position, strand and transcript type when available, are shown in **Supplemental Data 2**  Click here for additional data file
Genes (496): ACVR1, GCNT1, UTP4, TPSAB1, CXCR6, RAPGEF4, PSME3IP1, MRPS30, OTUD6B, ZNF226, MLST8, VPS13D, LARP4, PPP1R13L, PFAS, ARHGEF18, DSP, P4HB, TAOK1, XAF1, ELOC, TRABD, LARP7, ACTN1, SYN1, ABL1, ABCA2, ABL2, ANXA8, WASF1, TCHH, AP5S1, AUP1, PEPD, NECAP1, TM2D3, THNSL2, GOLGA2, ATP1A4, PHF11, ECM1, FAM193B, NUTM2A, STK25, PLD3, FZD6, ZNF800, LY75, RBBP6, L3MBTL2, PRIMPOL, CYBRD1, LTBP2, NRF1, ARMCX5, KDM8, GSE1, RLIG1, ABITRAM, ZNF3, CLPTM1L, KAT6B, FOXN3, STAT1, PGM1, TMEM214, NXT2, RUSF1, SETD6, ENTPD4, IAH1, PATZ1, MPI, MAPRE3, PRKAG2, PNPLA8, ARHGAP30, SLC35H1, SNX17, HSPA4, ADGRD1, REC8, NAPG, SEC31B, GNB2, WEE1, CYP2S1, TPT1, CAST, MRPL37, LRPPRC, SMAD6, EIF3G, LRRN1, ANAPC16, CTPS2, HPGD, ALDH7A1, TXNDC11, PLEKHM1, DMAC2L, ERI1, TLE3, FUBP1, SH3D19, RNASEK, RCOR3, CYTH4, POP5, SPX, GBP2, LGMN, HGS, MPV17, EPB41L1, ANKRD46, SAT1, PARD3B, MIA2, LAMB2, RNF123, PCYT2, TMEM8B, HNRNPH3, DCN, PCGF5, RRAGB, NR4A1, ILF3, PLA2G15, CCDC69, RFTN1, CD2, KLHL13, MARCHF7, GLT8D2, TMEM231, ZNF668, TUSC3, CTSB, AMPD2, PTCD2, ZNF383, MMS19, HTRA2, NOMO3, CLCN7, ZNF433, BUD31, PREB, TBCB, KLF4, PHLDB1, NOP56, ZMIZ2, DDX5, CTSV, KDM4B, CEP63, DHRSX, RNF40, BAZ2A, ABCA5, CBY1, KTN1, LDAH, CD53, KHNYN, TMEM63B, ENOX2, RHOT1, SH3GLB1, MRPL20, EFCAB6, MRTFA, BICRAL, RIPK3, SLC39A10, TMEM59, ADAM15, DPH1, SH3YL1, PSAP, RNASE1, BEX4, MSH6, PRG4, PHLDA3, NAP1L3, RNF38, U2AF1, INPP5D, VEZT, PSMC6, NSD2, SEL1L3, ZNF664, CHMP3, PLEKHA4, SLFN11, LGALS9, ARID3B, GPBP1L1, IGSF3, AFMID, USP34, ZNF117, DMXL1, NEURL4, SLC35E1, SGCE, ALDH1A2, SMOC2, ATP5F1A, TMEM129, YWHAZ, OGFOD1, PSMA1, SLC29A4, PARP3, CHD4, ZKSCAN1, TMEM234, SEPTIN11, ECM2, ABHD6, PHF20L1, PIP4P1, CHD8, UNC5C, NRM, POMT2, MERTK, CLIP1, FAAH, SLC25A16, CA3, TRMT9B, PPP1R26, CLN3, PLIN1, TMEM204, ECSIT, HSPH1, CCR7, TM7SF3, FHL2, RASA4B, ENTREP1, PDE7A, TRA2B, TFAP2C, RPS16, MEST, CWF19L2, ANXA6, CPNE1, PAM, COQ10B, PI4KA, TFPI, DDX42, PCID2, DOC2B, AFG2A, ACP1, NNT, PPP6R2, AK3, TM9SF1, DOK3, POLD1, NHLRC3, PIGA, IGSF8, AP2B1, EPHB6, FAM47E, MSLN, AK2, C2, WNK1, HSD17B4, NR1H3, DCAF6, GFUS, CCDC88A, UPRT, NT5C3B, NCF4, DYM, ISLR, ETFA, CITED2, SH3BP5, LGALSL, CFI, TEF, TNFSF10, OGN, PPP1R8, RSBN1, LDHD, TBC1D10A, SNCAIP, HLA-B, OCRL, ZNF334, SRA1, SORBS3, NFATC1, FUOM, KANSL1, NFKBIZ, CCND3, CLDN15, NAALAD2, MFGE8, RBBP8, CRBN, ELF2, MYL12A, MRRF, AMIGO1, ELP5, MAZ, CCR5, SRSF5, CHCHD6, FCGR2B, AMZ2, ATP2B4, PHYKPL, APOBEC3G, PTPRU, PEAR1, STARD13, GPR132, BMP3, CTNNBL1, CEP120, TSPAN5, DIO2, MPPE1, SERPINA3, BCAP31, U2AF1L4, FCGR3A, CREB1, FTSJ1, MDC1, IPO4, ANAPC5, DUSP3, NFATC4, KIAA1217, RNFT1, GLYR1, ZNF559, FAM13C, TGFB1I1, POLR1D, INTS6, BRD1, IQGAP2, MRPL43, SLC4A2, LRIG1, MAN2A2, USP45, OAZ2, ACTG1, AIF1L, SEPTIN9, SLC39A7, TIMM44, ZNF251, TGFB3, SPRED1, SNX16, BCOR, TOMM40L, AIDA, KDM6A, DENND4A, NEK9, RIN3, KRCC1, RPS6KA1, RTTN, SFXN4, SANBR, NRDC, TALDO1, ARL16, MGAT1, DZIP3, NXPE3, ZNF525, CNN2, SLC12A4, CLDN12, EPC1, PDCL3, CHKB, EXOC3, HSPA2, CCNG1, NACA, GCFC2, BIRC6, TTN, MAGED1, MS4A6A, KLC1, ZBTB2, PCGF1, FYN, LETMD1, PDE1A, POLR2J3, TYK2, MUC16, PIK3CD, ADAMTSL4, HNRNPUL1, ATP8B4, LMNA, RBM26, ENY2, AAGAB, PSMG1, SNX10, N4BP2L2, SDR39U1, RBMS3, SH3PXD2B, ADH1B, ANXA2, ABHD5, TMEM14B, HAUS5, GRK2, FAM120AOS, SMARCD3, CD9, ETV2, LRRN4, TAMALIN, SPATA2, ANKMY2, NSMCE2, DCAF8, ANGPT1, GNL3, ELP6, CGRRF1, LAT2, ATRN, LRRN3, CPXM1, P3H1, TANGO2, NCEH1, LIAS, NKIRAS1, FAAP20, KIF1B, ADGRL1, CCL20, CARS1, TENT2, ALDH3A2, RPS18, WDR81, CYRIB, CNPY3, TGFBR2, PCK1, CTH, RALY, ACADVL, ADIPOR2, EPPK1, VPS53, LSAMP, FCHO1, SCUBE2, NDUFV1, FAM47E-STBD1, APRT, RFNG, ZNF345, PGS1, VAMP8, OLFML2B

Column: Data_Sheet_2.xlsx-ObCRC_NwCRC-Unnamed_1; Data_Sheet_2.xlsx-ObCRC_NwCRC-Unnamed_8
Caption: information such as genomic position, strand and transcript type when available, are shown in **Supplemental Data 2**  Click here for additional data file
Genes (428): ACTG1, TSPOAP1, HSPA12B, NFKBIB, LMO3, SPARC, ZNG1E, TRAPPC5, RIC8B, C8orf76, XAF1, LEPROT, TMEM214, ADCK2, EPB41L1, EHD1, ZNF226, PSAP, USP48, PLCB1, LAMTOR5, AKT2, ALG9, DYNC2I1, CD244, CNPY3, TMPPE, PSMB3, SETD5, NTAN1, PMEPA1, TZMP1, ACAD8, RABL2B, MRTFA, PPP2R5D, KDM4B, USE1, ERCC2, LAMA4, TOMM40L, SGCE, OCRL, NUDT7, APOL6, ODF2, STK16, RPUSD3, PSMA7, AP3M1, ECM1, GPR132, FAM13C, ATAD3A, UBE2D3, THRA, KIAA0040, PNPLA8, APCDD1, ZNF212, TGFB1I1, HEBP2, ATP8A1, ZFAND3, SYS1, PTPRK, ATP5F1A, FHL1, KALRN, IST1, DCTN3, REC8, SLC10A3, MKNK1, FAHD2A, METTL2B, ITGAV, KLHDC4, RASAL2, SMIM8, RBPMS, ATG14, STK24, SLC22A17, MOCS2, SNX16, CCHCR1, NID2, EIF3B, AFF4, ABCG2, FAM89B, NR4A3, CYRIB, MSLN, PRKACA, TMEM52, SFXN3, TM7SF3, MCM8, PODXL, TLE3, HR, RAMP2, ABL1, HIVEP2, WASL, WDR81, PKN1, NUP98, ADPRM, DOP1A, GBP2, ASPH, GGNBP2, DECR1, RWDD2B, MYO6, RAB1A, SEPTIN9, CPXM1, TCTN1, ROGDI, PINLYP, SERPINF1, EBF1, ABTB1, NDUFA13, TXNDC9, RNF135, VAMP8, DCAF11, PDLIM5, SNAPC2, USP45, SLC35H1, UBAP2L, RIN3, FCGR3A, RPS16, PRKAG2, TTN, CDK11B, DUSP22, RAB40C, NHLRC3, GNAS, POFUT2, WNK1, BAG6, SPHK2, FAM149B1, MRPS15, ELMOD3, GLYR1, TRAPPC12, ADAMTSL4, PHF11, VEZT, BTNL9, RALY, CNPY2, IDUA, ZKSCAN1, KANK4, UBL5, ETF1, FITM2, UGP2, DDX11, RUSF1, PEPD, LSAMP, ZNF442, SIPA1L2, TNFSF10, ITGB1, CEP164, IDS, OTUD4, PCDH1, ERLEC1, SIAH1, CARD8, SLC4A3, RBL2, WDR91, SELENOP, DDR1, NFE2L2, DLG1, TAF8, PIGA, HMGCR, HLA-B, CC2D2A, RACK1, SREBF1, NGDN, MFAP4, GFOD2, ATRN, CFI, RASGRF2, RBM41, DHRSX, NELFE, THAP4, STX16, NISCH, MEGF8, USP19, OAZ2, ICAM2, SEL1L3, SIK2, SHFL, OCEL1, ACY1, PPP1CC, DOCK8, TET2, TMEM260, ARL16, ZNF668, FAM120A, TPR, ITPRID2, MDFI, DMAC2, ATXN2L, MZT2A, TBC1D9B, AIDA, DIO2, NDUFS3, CC2D1A, SLC9D1, YWHAZ, WIPI1, TEF, TTI2, PARD3B, PHYH, AK2, LGMN, HLA-DRB5, KYAT3, RPLP0, AP5S1, SH3GLB1, WWC2, IFI27L2, RPS6KB2, HLA-F, PEX11G, PMM1, ALDH3A2, JAGN1, NAALAD2, TMEM167A, USO1, FCHO1, NRF1, DNPH1, PIGT, MINK1, CREBBP, IQCE, HDAC11, ENPP2, BRD1, SGK1, RBM24, ALMS1, FRYL, ITPRIP, GSE1, CALM3, TNS2, NXT2, ARMC5, TBC1D10A, NPIPA9, FMO5, BCAS3, PTPRU, RBM23, RBM7, CIRBP, HP, NT5M, WASF1, INTS15, MARCHF7, GUF1, NDRG1, SDR39U1, NF1, CDK7, ABCA7, GPD1, FXYD1, PACRGL, HSPA2, ILF3, RNF38, CAMK2D, SMIM29, CAST, DENND4A, OTUD6B, HAAO, EGR3, CD47, MDFIC, MCM3, RETSAT, OPA1, MS4A6A, RPH3AL, SLC15A4, CCN5, RALGAPA1, ZNF248, SLX1A, SRPX, FZD6, SMOC1, PSMF1, CSPG5, GUK1, IGSF3, FAM156B, ECHDC2, ARID4A, CYCS, EMC9, CLPTM1L, ST7L, NDUFV1, DCAF8, HSD17B4, KLC1, SYNE1, CEMIP2, CHMP3, RFNG, TNXB, MCRIP2, PHRF1, RBP4, MYO15B, PHLDA3, LETM1, HS6ST1, S100A16, HMGXB3, LMNA, RNF141, RSRP1, SETD4, TAX1BP3, RHBDD2, WDR25, NT5C3B, TSPAN5, AIF1L, CLDN11, RPL13, ARHGAP10, TM9SF1, LLGL2, MYO19, PFKL, RABGEF1, ACP1, KIAA2013, NDRG2, FKBP9, LIAS, GMPR2, NTRK3, SSH1, CBX7, CLPB, JTB, PER3, P2RY12, MRPL43, PRMT7, EFCAB6, CYTH1, NOTCH4, ATP5MC3, POLR2E, HLA-A, CPLANE1, BUD31, EMCN, TIMM44, KBTBD4, GPANK1, RCOR3, SLC27A2, SCAF8, PCGF5, SLC29A4, POLR3G, SELENBP1, LRRC34, CLCN7, SUMF1, MUC20, GARS1, MRPS11, ZNF333, NDUFC2, PHLDB1, LVRN, RBAK, PKD1, ABCA8, ARHGAP24, FASTKD1, KTN1, RLIG1, RBM39

Column: Data_Sheet_2.xlsx-ObCRC_NwCRC-Unnamed_9
Caption: information such as genomic position, strand and transcript type when available, are shown in **Supplemental Data 2**  Click here for additional data file
Genes (428): ASPH, ARL16, HMGCR, ITGAV, ALG9, PACRGL, PARD3B, RBM7, RPLP0, NR4A3, RABL2B, ACY1, ACP1, NOTCH4, RPS16, UBL5, MCRIP2, S100A16, OTUD4, XAF1, SNX16, ABTB1, SIPA1L2, ALDH3A2, TAF8, ATAD3A, TM9SF1, CCN5, THAP4, MEGF8, KIAA0040, YWHAZ, SGK1, ABCA7, TCTN1, EBF1, RAB1A, HEBP2, NDUFC2, PINLYP, MZT2A, RWDD2B, USP45, SSH1, STK24, THRA, HIVEP2, DENND4A, DCAF11, SLC9D1, EMC9, MRTFA, EPB41L1, LMNA, CBX7, ADCK2, NAALAD2, GUF1, P2RY12, DMAC2, RBM41, OPA1, RIN3, NFKBIB, SDR39U1, NUDT7, ZNF248, PFKL, USE1, RALY, RACK1, FASTKD1, SLC35H1, RETSAT, APOL6, SYS1, TPR, CD47, DNPH1, DDR1, LVRN, SMOC1, ILF3, ZNF117, TRAPPC12, SFXN3, TMEM214, ZNG1E, EFCAB6, CSPG5, AIF1L, C8orf76, AP3M1, VAMP8, FMO5, IDS, RIC8B, TAX1BP3, GFOD2, LGMN, ABCA8, FHL1, HLA-B, MS4A6A, WDR91, WDR81, WDR25, OTUD6B, PRKAG2, SIAH1, KLHDC4, IQCE, RAB40C, FAHD2A, CLPTM1L, ACTG1, NXT2, USO1, DIO2, RASAL2, ZKSCAN1, ENPP2, MKNK1, PTPRU, TBC1D9B, FZD6, UBAP2L, RCOR3, SREBF1, CFI, ZFAND3, GBP2, MYO6, LRRC34, CAMK2D, ATP5MC3, NDRG1, LAMA4, MCM3, ZNF226, FKBP9, LIAS, WASF1, SLC22A17, NISCH, SETD4, PCGF5, ELMOD3, KTN1, ECHDC2, PMM1, NF1, ITGB1, MOCS2, HSD17B4, GMPR2, TNS2, DHRSX, NT5M, PNPLA8, SRPX, SLX1A, USP48, LMO3, FAM149B1, NELFE, CARD8, NDUFV1, CLCN7, OCEL1, SETD5, MDFI, SPARC, LSAMP, INTS15, ZNF212, ATRN, TSPOAP1, WWC2, RFNG, AKT2, AFF4, SLC15A4, SPHK2, TRAPPC5, JAGN1, PEPD, VEZT, EGR3, WIPI1, SELENOP, FXYD1, OAZ2, MRPS11, CPLANE1, SLC29A4, KANK4, RBPMS, TNFSF10, ADAMTSL4, DOCK8, NUP98, IST1, APCDD1, PPP1CC, SMIM29, FAM120A, PIGT, POFUT2, RAMP2, NDUFA13, STX16, BTNL9, TGFB1I1, PKN1, ECM1, JTB, CC2D1A, DYNC2I1, ZNF668, PHLDA3, ZNF333, LETM1, KBTBD4, CYCS, PRMT7, NRF1, RNF141, SNAPC2, BCAS3, PDLIM5, TMEM260, CYRIB, NHLRC3, SEL1L3, HDAC11, MCM8, CREBBP, DOP1A, ITPRIP, DDX11, MDFIC, CALM3, KYAT3, BAG6, SYNE1, PSMF1, PSMA7, PCDH1, MSLN, HLA-A, RBM24, CDK11B, SGCE, ARID4A, RPL13, TEF, ICAM2, ABL1, CLDN11, DCAF8, ZNF442, SELENBP1, PHRF1, HMGXB3, HS6ST1, CDK7, PKD1, DCTN3, CCHCR1, GUK1, POLR3G, GPD1, IDUA, MFAP4, RABGEF1, MINK1, ABCG2, GPR132, MARCHF7, TET2, RBL2, GLYR1, HAAO, RBM39, CAST, CNPY2, IFI27L2, RNF38, ROGDI, MYO15B, FRYL, RBAK, SUMF1, OCRL, IGSF3, ATP8A1, ATXN2L, CIRBP, RASGRF2, NTRK3, CYTH1, ERCC2, NDUFS3, SLC4A3, WNK1, POLR2E, CHMP3, TNXB, MUC20, TOMM40L, ERLEC1, PHYH, PSMB3, EIF3B, TXNDC9, PLCB1, AIDA, TM7SF3, CC2D2A, RLIG1, KDM4B, TLE3, LAMTOR5, CD244, KLC1, PER3, ARHGAP10, GNAS, ATG14, NGDN, HP, ETF1, PHF11, FCHO1, PSAP, BUD31, CTAGE8, AK2, REC8, GGNBP2, PRKACA, LLGL2, NDRG2, SLC27A2, NT5C3B, GPANK1, MYO19, ADPRM, TTN, RPUSD3, RALGAPA1, CEP164, PEX11G, DLG1, FAM13C, FAM156B, TZMP1, FCGR3A, NTAN1, SERPINF1, RHBDD2, ACAD8, SLC10A3, RPH3AL, NID2, TSPAN5, DUSP22, SHFL, PIGA, ST7L, RBM23, RUSF1, FAM89B, WASL, SIK2, UGP2, KALRN, KIAA2013, PPP2R5D, TMEM167A, PMEPA1, SH3GLB1, DECR1, ALMS1, FITM2, ITPRID2, ATP5F1A, RBP4, SEPTIN9, METTL2B, CPXM1, USP19, PTPRK, TIMM44, HSPA12B, HLA-DRB5, CEMIP2, SCAF8, CNPY3, TBC1D10A, BRD1, MRPS15, TTI2, LEPROT, NFE2L2, TMEM52, EMCN, SMIM8, PHLDB1, MRPL43, PODXL, CLPB, STK16, TMPPE, EHD1, HR, ODF2, RNF135, HLA-F, ARHGAP24, ARMC5, RPS6KB2, AP5S1, UBE2D3, GSE1, RSRP1, HSPA2

Column: Data_Sheet_2.xlsx-ObCRC_Ob-Unnamed_1; Data_Sheet_2.xlsx-ObCRC_Ob-Unnamed_8
Caption: information such as genomic position, strand and transcript type when available, are shown in **Supplemental Data 2**  Click here for additional data file
Genes (596): GPD1, LDHB, RPS9, ANKHD1, PGAM2, ARMC8, ITGAV, ITIH5, MED16, UAP1, TAF11, PCOLCE2, CCAR2, CSDE1, LOC102724428, TBC1D14, MAN2C1, EIF4A1, PABPC4, CARHSP1, TRIR, LARP4, LTBP2, HNRNPL, RCHY1, CADPS2, PIAS4, HNRNPH3, STRAP, NFXL1, MIF, RER1, TBX19, LEO1, REV1, C1QTNF1, XPC, OGDH, RUVBL2, CEP164, ROGDI, ACTG1, PPP1R36, UBE2D3, ADGRL1, GCLC, IFI27L2, NAPA, AHR, AIF1L, CWC27, PTPDC1, ALDH2, FTSJ1, WEE1, SERPINF1, PSMD11, SLC35A3, CES1, VPS8, HOXA3, FOXN3, EDA, RAB28, MAP1LC3A, RPS2, PACRGL, EIF5AL1, HMGCR, PALM, VWCE, ALDH7A1, HDAC7, METTL23, RABGEF1, CYTH2, ARHGEF9, RAB38, IST1, NOP53, MBOAT7, ITFG1, FBXO27, CCDC125, CTBP1, HADHB, IARS1, ZDHHC16, SERPING1, CENPC, CWC22, RHOQ, HS6ST1, VPS51, ASAH1, SMAD2, TNIP1, LRCH4, ORMDL3, ASNS, SPART, IDS, CEPT1, SGSM2, DDX49, SDR39U1, LIPE, PLAGL1, CC2D1A, ZNF300, SSH2, STEAP1, CALM3, FAM13A, CLDND1, ACACB, HSF2, ZNF655, RACK1, ATXN2L, TMEM259, PMP22, ATP2C1, DCXR, TZMP1, GRAMD1B, VPS45, MTNAP1, UBE2D1, TMEM100, GNB2, XRCC6, SREBF1, TTLL5, TRIM28, HP, DCUN1D1, ATG14, ACKR3, PDCL3, NUP54, S100A1, DSTYK, MRPS30, SLC22A17, PRLR, IFIT3, HELQ, CHCHD6, SRA1, NRM, MGME1, FYB1, RNF135, FBXL5, RFNG, PALM2AKAP2, WDR91, POLR2E, RAB40C, TRAP1, DDX11, ATP8B4, SDHA, NUBP2, ZNF586, MED18, YIPF2, TNS2, MOCS2, DEMA1, NFATC2, HSPA12B, UIMC1, STRADB, SEC31A, NFATC1, ARMC5, ZC3HC1, OXLD1, FBXW11, DDTL, RBCK1, ZNF704, MTA2, EXD2, AP3D1, CREB1, GTF2F1, ABCG2, TM9SF1, DMTF1, FHOD3, LGMN, SRSF1, TM7SF3, PRG4, KLHDC2, WAC, RPRD2, NAIP, IGF1, SLC75A1, USP22, DOCK8, SLX1A, PPP1R12B, AFAP1L1, SRGAP2, NACA, PLSCR4, TRA2B, MARK1, UBA3, TBC1D23, SLC38A2, CCL20, TMEM208, RPS6KA3, ASS1, KIZ, JAGN1, MRPS34, ADAM15, TAFAZZIN, MPST, KLC1, COL12A1, C6orf89, PTMA, MDM2, ACACA, NUB1, NLRC5, RPS17, USP48, DGCR2, ATXN10, UGP2, HLA-DPB1, UBE4B, USPL1, TYMP, BIN1, SESN1, ACO2, EIF2B5, NHEJ1, TRAPPC12, PLA2G4C, TMEM250, TIPARP, UBL5, TBC1D10A, HSP90B1, AAGAB, SNRNP35, HNRNPM, AGTPBP1, GPBP1L1, SPARC, TBCB, TTI2, U2AF1L4, PANK4, ITGA8, PMEPA1, SPRING1, SPOP, COASY, FGD5, WDR25, LCORL, PDS5B, SSBP1, GYPC, N4BP1, PNPLA2, GPBP1, RALA, XPNPEP1, CD164, FGFR1, EPS15L1, IER3, INSIG1, MRAP, GPS1, DDR1, CDK11B, KIF1B, CCL13, DCUN1D2, RBM39, ADIPOQ, NOTCH4, ZNF391, EIF2A, NLGN4X, KLHDC4, FCGRT, MFN2, ABCA7, MSRA, MEST, TCAF1, ESD, PKDCC, FCSK, APCDD1, GALNT1, DENND4B, RPS13, AGAP1, SLC35B1, MICA, COBLL1, ARHGEF7, CHD2, PPDPF, TNFAIP6, TMEM214, CLSTN2, SMIM8, DDX50, ARHGEF1, LENG8, FMO5, EHD4, ADCY3, AGFG1, FAM241A, FOS, IDO1, TRABD, MGAT1, HROB, GPN1, SMARCAD1, MLST8, EHD1, EMC8, KLF3, CEMIP2, PFKFB3, NOP56, CACFD1, KLC2, PARP2, LDHD, HCFC1R1, TOM1L1, PML, ZBTB10, INTS3, GDPD5, IGSF3, HLA-F, ZMYM2, CRIP2, PTBP1, ST6GALNAC6, PIK3R1, MINDY2, AZI2, WIPI2, SLC35E1, PKD1, IL6ST, S100PBP, TMEM205, SIVA1, NEK1, TNFSF12-TNFSF13, FKBP5, OGG1, DLG1, DGCR6, ELP3, SNX17, LRP3, A4GALT, RETSAT, RASL11A, LRRC34, IL1RAP, TET2, TSR3, NUP93, TM7SF2, NSA2, DUSP8, TFG, TXNL4A, ACADVL, LIPA, ATRX, BAG1, NF1, FAAP20, NPIPA9, ACTN1, KLHDC8B, NCKAP1L, PSMB5, CMC1, ZNF345, NSMF, C3, SHFL, DRC11, COL4A2, ADH1B, SKIC2, N4BP2L2, RFXANK, ZC3H15, CSNK1D, BCL7B, ARL4A, RRAGB, SLC5A6, DCAF11, MT1G, YIPF6, THRA, ARHGEF18, MMS19, MYH1, NOTCH2NLA, HNRNPU, TBCK, ACVRL1, DHX36, CTNND1, SPATA2, MRPL43, DBNL, FANCC, NCOR1, SEL1L2, DCTPP1, VCF2, DENND2D, CSF3, PYGO2, PDGFB, PPP2R5D, GPR108, NCOR2, B2M, AMACR, MFGE8, GPT, SELE, GTPBP3, CDS2, MACROD2, NELFE, RPUSD3, CREBBP, APRT, LMCD1, SAP18, SLC25A33, SRRM2, FBH1, TMEM132A, SEMA3F, YWHAE, ANXA2, CAST, GBP2, NCAPD2, ZNF426, POMT2, SON, ATP5PO, EMC9, HECTD3, TMEM204, TPT1, ITPA, GNB1L, ATG4C, ABCA8, ITPRIP, ZSCAN18, SUGP2, HUWE1, C19orf47, GLI4, SRPX, CD53, LUC7L2, NAGK, PKN1, PCK2, PPP2R5C, C2CD2, RALGAPA1, TADA3, PCDH1, PCDH18, TMEM184B, RNF138, GTF3C2, ZNF768, AKAP7, ZNF513, PGLS, CTPS2, FYN, MORC4, MPDZ, TIMCC, GGA1, PTGES2, MYBBP1A, PPP1R13L, SALL2, DYM, MEDAG, PAXIP1, PSEN2, ARHGAP33, HEMK1, SIDT2, PEPD, TMEM175, TRAPPC14, HEBP2, OPTN, LGALS3BP, ZDHHC2, P4HB, TNFSF10, CTU2, YBEY, ELP2, SAMD9L, ATP2B4, NDFIP2, TRIO, HM13, PLXNA4, LRRC45, GATA3, MOCS1, SPEN, DPP3, PPAT, GNAS, RPS18, TRMT2B, LOX, ARID1A, CAPRIN1, CCN1, SSH1, COL18A1, ENOX2, CCDC106, DCUN1D3, AKT2, SCP2, TLCD4, ZNF749, TIRAP, DCAF8, PIK3C3, NOS3, RAB24, CSNK2B, P2RY12, CD9, HIBADH, ZNF664, EIF2AK1, CNIH4, NGLY1, NID2, LMNA, THADA, CFAP410, C1D, HOMER3, UNG, RPL9, SARS2, DNAJB4, JOSD2, HSF4, DUSP10, TAF8, RASGRF2

Column: Data_Sheet_2.xlsx-ObCRC_Ob-Unnamed_9
Caption: information such as genomic position, strand and transcript type when available, are shown in **Supplemental Data 2**  Click here for additional data file
Genes (596): SLC35E1, RER1, CMC1, GGA1, ADH1B, N4BP2L2, TFG, GBP2, PMP22, ADAM15, PIK3C3, LEO1, AGTPBP1, CRIP2, LIPA, SIVA1, ZNF345, RPS9, GPBP1, ARMC8, FMO5, SLC35B1, SLC5A6, HSF2, NAGK, ARHGEF9, DYM, CWC22, HUWE1, TSR3, TBC1D23, UBE2D3, FBXL5, NID2, PSMD11, RAB40C, NFXL1, PCK2, JOSD2, ITPRIP, COL4A2, ARMC5, WDR25, POLR2J3, SMAD2, HNRNPU, ZNF655, RACK1, ADGRL1, KIF1B, LGMN, FYN, SLC25A33, SGSM2, MOCS2, TMEM132A, ATP5PO, CWC27, NDFIP2, ZMYM2, ANXA2, P2RY12, BIN1, ZNF300, CACFD1, CLDND1, TMEM259, OGDH, ACACB, MDM2, CREB1, MTNAP1, PML, MYBBP1A, NGLY1, GPR108, NELFE, LGALS3BP, LRRC45, FYB1, B2M, PAXIP1, PCOLCE2, ST6GALNAC6, SLC75A1, PALM2AKAP2, ZBTB10, ZNF749, ACKR3, ARHGAP33, GNB2, MTA2, HECTD3, SLX1A, EIF4A1, FKBP5, C2CD2, RFNG, MSRA, HNRNPH3, THRA, HEBP2, LIPE, SMARCAD1, C3, ATRX, TRMT2B, LDHB, STRADB, USP22, TLCD4, PTMA, CCN1, C19orf47, EIF5AL1, TPT1, HCFC1R1, DCAF11, FAM241A, TAF8, DDX11, FBXW11, NACA, TMEM204, UBL5, HOXA3, DPP3, SEMA3F, CARHSP1, N4BP1, ITFG1, SEL1L2, ARHGEF18, PPP1R13L, SPARC, HSP90B1, RASGRF2, FOXN3, C1QTNF1, IFI27L2, PTGES2, DCAF8, DDR1, TADA3, MINDY2, APCDD1, RPS6KA3, CSNK2B, C6orf89, TNFAIP6, IL6ST, XPC, ACTG1, LMNA, SSH1, SUGP2, AGAP1, RETSAT, NOTCH4, USPL1, TAF11, APRT, SOD2, WDR91, RPS18, ABCG2, GTPBP3, FANCC, ASS1, SESN1, A4GALT, SON, HNRNPM, IL1RAP, MEDAG, GTF2F1, ATP8B4, FTSJ1, SEC31A, PKDCC, MORC4, ALDH7A1, ITPA, DUSP10, SPOP, RFXANK, SKIC2, NLRC5, FBH1, MGME1, WEE1, KLHDC2, TRA2B, SRGAP2, GNB1L, DUSP8, ACVRL1, TRAP1, FAAP20, WIPI2, GPS1, ASNS, ABCA8, GATA3, CCDC125, SHFL, UNG, AKAP7, AGFG1, SSBP1, SALL2, EXD2, VPS45, CD53, LRCH4, IFIT3, DRC11, FGD5, PLXNA4, PGAM2, DLG1, CSNK1D, P4HB, LENG8, DSTYK, IDO1, TNIP1, SERPINF1, IARS1, CDS2, MFN2, VWCE, SRRM2, HLA-F, CCAR2, PPP1R36, PPAT, DDTL, FCSK, TM7SF3, COASY, ZSCAN18, NUB1, ZNF391, FCGRT, EDA, ARHGEF7, TRABD, SPART, SARS2, NCOR2, UAP1, DCUN1D2, RNF135, OPTN, NAPA, SRPX, IGF1, LCORL, PCDH18, GPN1, PSMB5, FGFR1, ACO2, KLF3, DMTF1, PPDPF, ATP2C1, CTPS2, DCTPP1, C1D, SELE, GRAMD1B, U2AF1L4, ESD, CADPS2, ARL4A, UBE2D1, EIF2A, JAGN1, MICA, CES1, AFAP1L1, TYMP, NSA2, ELP2, PLSCR4, HEMK1, VCF2, DGCR6, KLHDC4, RPS13, ARID1A, GYPC, RAB28, GLI4, TRIM28, RNF138, TBCB, ATG4C, PGLS, GNAS, TM7SF2, LTBP2, CEP164, RUVBL2, TOM1L1, DCUN1D3, LDHD, MACROD2, CTNND1, ZNF586, YBEY, RRAGB, SREBF1, ATXN10, MRPS30, CCL13, TNFSF12-TNFSF13, IST1, PALM, SLC35A3, CDK11B, TMEM205, NOP53, USP48, SRSF1, TXNL4A, TRIO, PDCL3, NEK1, CD9, TNFSF10, DCXR, HADHB, EMC9, BCL7B, RPL9, SSH2, PDS5B, GCLC, SERPING1, NHEJ1, FAM13A, PYGO2, HM13, TMEM214, CEPT1, DCUN1D1, HP, ZNF704, MED18, ITIH5, HOMER3, IER3, ZC3H15, LMCD1, CSDE1, MARK1, CLSTN2, GALNT1, CYTH2, EHD1, RASL11A, HMGCR, EIF2B5, ENOX2, HSPA12B, UBE4B, WAC, GDPD5, GPT, TBC1D14, SPEN, S100A1, SPATA2, SIDT2, LRRC34, CSF3, IGSF3, PMEPA1, RBM39, SAP18, DGCR2, HDAC7, NUP93, THADA, GPBP1L1, ZNF768, TMEM208, SRA1, ARHGEF1, FHOD3, INTS3, RPRD2, TNS2, SCP2, STEAP1, PKN1, PPP2R5C, ORMDL3, ALDH2, TRIR, RALA, PARP2, NCOR1, FMC1-LUC7L2, TTI2, MPST, CTAGE8, PKD1, TIMCC, NSMF, SAMD9L, MPDZ, NOS3, RAB24, XRCC6, ATXN2L, MLST8, RCHY1, PIK3R1, NUP54, HS6ST1, ITGA8, ADCY3, AZI2, PABPC4, YIPF6, INSIG1, IDS, TBC1D10A, POLR2E, OGG1, CENPC, DDX50, OXLD1, EIF2AK1, MFGE8, MAP1LC3A, EMC8, TRAPPC14, POMT2, KLC2, MMS19, PRLR, PPP1R12B, DCAF5, ZDHHC16, ATP2B4, TBX19, AIF1L, TIPARP, UIMC1, CAST, COL12A1, PSEN2, CCDC106, NFATC2, SMIM8, PDGFB, MBOAT7, NAIP, COBLL1, SLC22A17, DENND4B, ASAH1, REV1, NCKAP1L, PRG4, DENND2D, MYH1, ACTN1, AKT2, LRP3, CAPRIN1, XPNPEP1, TMEM250, ZDHHC2, ABCA7, ATG14, METTL23, HIBADH, UBA3, TM9SF1, PTBP1, RABGEF1, SNX17, VPS8, TMEM100, MED16, MOCS1, RPS2, CHD2, CTU2, NCAPD2, LOX, TIRAP, NOP56, TBCK, MT1G, SDR39U1, ELP3, COL18A1, CEMIP2, CCL20, EHD4, SDHA, ACADVL, TZMP1, MRAP, NRM, AP3D1, DDX49, PCDH1, NF1, TET2, VPS51, KLHDC8B, NFATC1, DHX36, KLC1, CREBBP, ZC3HC1, YWHAE, CC2D1A, S100PBP, TCAF1, HSF4, ZNF426, ANKHD1, AMACR, ITGAV, EPS15L1, SNRNP35, DNAJB4, DEMA1, CD164, YIPF2, BAG1, NUBP2, STRAP, ROGDI, AHR, PACRGL, CHCHD6, MAN2C1, TMEM175, PEPD, PPP2R5D, TRAPPC12, TMEM184B, CALM3, DOCK8, PFKFB3, NLGN4X, MIF, GTF3C2, ZNF513, RHOQ, HLA-DPB1, KIZ, SLC38A2, SPRING1, AAGAB, UGP2, HNRNPL, GPD1, FBXO27, CFAP410, ZNF664, RBCK1, DBNL, MEST, MRPL43, PIAS4, HELQ, ACACA, MRPS34, RPS17, MGAT1, RPUSD3, PLA2G4C, LARP4, RALGAPA1, ADIPOQ, CNIH4, RAB38, CTBP1, HROB, TTLL5, FOS, PLAGL1, PNPLA2, PTPDC1, PANK4

Column: Data_Sheet_2.xlsx-Ob_Nw-Unnamed_1; Data_Sheet_2.xlsx-Ob_Nw-Unnamed_8
Caption: information such as genomic position, strand and transcript type when available, are shown in **Supplemental Data 2**  Click here for additional data file
Genes (287): SRA1, CD36, PDE4DIP, FMO5, CYTH4, LAMTOR4, LRFN5, MECP2, SSBP1, ENPP2, SLC22A17, CDC14B, IFIT1, TPP1, THAP1, LIN54, TM2D1, GMPR2, SAFB2, UBR5, HTRA2, PEPD, PPDPF, ACOT9, ELP3, ARV1, PRELID2, ARF1, TBC1D1, HCFC1R1, SLX1A, GPSM2, UBE2E3, CMC1, SEC31A, ROGDI, THRA, TAGLN, AP5S1, ADIPOR2, RPRD2, RHOQ, GDI2, CABLES1, ARAP1, JAGN1, COPE, LDHD, MBNL1, FUOM, UBE2D3, TSHR, KLC1, ECM1, ACOX3, MORN1, EMC9, ACOT1, HUWE1, ORC4, TBC1D10A, GOLGA6L4, RHOT1, GSE1, MRTFB, USP3, ALDH3A2, ACTN1, CCDC106, EIF3G, FHL1, NUP98, RPS17, DMTF1, FAM47E-STBD1, ZNF501, C3, ZNF45, AGO3, ANKS3, MASTL, ABCA10, MRPS34, PPP1R12B, ECHDC2, EOGT, NFATC1, WT1, HS6ST1, RAB10, SLC25A33, TRIM28, DEK, NFATC2, TCTN1, LTBP2, COL12A1, STK11, FYN, MPHOSPH10, MTG1, MAP4K2, FCGRT, NT5C3B, RNASEK, BMP3, NT5C3A, S100A16, MAP3K13, FBXO27, LRCH4, OCIAD1, LOC102724428, AP2B1, SPATA13, STK26, ALMS1, RBM24, RNF7, STK25, DNAJC10, CALM3, CWC22, TAMALIN, NID2, SLFN11, HLA-F, NR1H3, RFNG, SERF1B, PRG4, U2AF1L4, MAP3K10, USP16, UBE2H, RCSD1, ALG3, LENG8, IQCE, CAPN10, UBXN1, PSMA2, CLTA, NAB1, PAXIP1, PYGO2, DIS3L2, SPART, ACAD10, WDR25, YIPF2, CCL20, PKDCC, FAAP20, MRPS33, SRM, FKBP5, NCAPH2, BATF2, GTF2A2, LDHB, HERPUD1, ABLIM1, ILF3, DUS1L, POP5, MDH2, NGLY1, MEST, STN1, IGF1, FUBP1, KHNYN, FSTL1, ARHGEF1, PYCARD, FKBP1A, LRRC37A2, RFC2, ACACB, SCP2, XAF1, ZNF391, NUDT21, TIMCC, TSR3, ISCU, FIGNL1, CA3, LEP, CTU2, ADGRL1, ARHGEF9, AKR1C1, GTPBP3, SEC24C, DCTPP1, SLC29A4, GRAMD1B, MED15, MMS19, IARS1, L3MBTL2, FANCD2, IL1RAP, GATA2, CCDC69, GYPC, NAPA, CCDC88A, RIC1, TNIP1, FHL2, TSPAN5, SLC35B1, PPP1R13L, RASGRF2, PRDM1, CRIP2, IRF9, HOMER3, DDAH2, TBC1D14, ELP5, NELFE, CCNDBP1, LAT2, ZNF200, IL18, SLC27A6, AUP1, UTP15, CUL9, PCDH1, AIDA, SPRED3, PAQR3, STAMBPL1, DDX50, EMC8, SHF, ZNF383, USP48, PDE7A, THAP8, TFG, AGPAT3, HPGD, MAGOHB, SNRPD3, RAB38, S100PBP, MEDAG, TM7SF3, CD9, PKN1, ZNF345, UBE2D1, HM13, VPS37A, LMCD1, DEMA1, PSEN1, TMEM259, DENND4C, VPS45, IDO1, N4BP1, PSMA1, ALDH7A1, MARCHF7, PTP4A2, NDFIP2, SRPX, CHKB, CEMIP2, KCTD1, RNH1, SLC39A10, ZDHHC16, NELFCD, RIPK3, ZNF880, SPATA7, RASL11A, FAM241A, ITGA1
